Paper: PMC13708261
Source: Rummagene, which extracts columns of genes from supplementary tables. Genes are given as human symbols even where the study used another organism, and not in the table's order.

Column: v1.xml-Table_1-CPIC_Gene
Genes (13): UGT1A1 IFNL3 CFTR GRK5 HTR2A OPRM1 NUDT15 CYP2C9 CYP2D6 CYP4F2 GRK4 CYP2C8 CYP3A5
